Paper: PMC7721727
Source: Rummagene, which extracts columns of genes from supplementary tables. Genes are given as human symbols even where the study used another organism, and not in the table's order.

Column: 41598_2020_Article_78347.nxml--Site-specific_selection
Caption: algorithm for the deduction of the dN and dS of sites in a codon alignment**1**  The TLRs in the study have been divided into two parts—(A) and (B) in the table, based on the results of alignment-wide selection analysis via PARRIS(A) TLRs showing an evidence of alignment-wide positive selectionTLR1TLR7TLR8TLR9(B) TLRs showing no evidence of alignment-wide positive selectionTLR2TLR3TLR5TLR13TLR21TLR22
Genes (7): TLR9 TLR7 TLR1 TLR8 TLR5 TLR3 TLR2
